Paper: PMC11393158
Source: Rummagene, which extracts columns of genes from supplementary tables. Genes are given as human symbols even where the study used another organism, and not in the table's order.

Column: 432_2024_5933_MOESM1_ESM.docx-1-var2
Genes (11): MS4A4A IL10 CCL2 CTLA4 GATA3 VSIG4 STAT6 STAT5A PDCD1 HAVCR2 TIGIT
